Paper: PMC11431700
Source: Rummagene, which extracts columns of genes from supplementary tables. Genes are given as human symbols even where the study used another organism, and not in the table's order.

Column: foods-13-03012.nxml-Table_1-Gene_Name
Genes (5): CDK1, CDK2, CDK4, CDK6, GAPDH
